Paper: PMC7673386 (part 4 of 4)
Source: Rummagene, which extracts columns of genes from supplementary tables. Genes are given as human symbols even where the study used another organism, and not in the table's order.

Column: Table_3.xlsx-Supplementary_file_2_colondiffm-Unnamed_1
Caption: of these 10 datasets to identify the most significantly upregulated and downregulated genes ( **Supplementary file 1**)  Click here for additional data file
Genes (2067): PI16, APOA4, BRCA2, KLB, AMER2, COXFA4L3, HBB, CCL8, NEU4, MFAP2, SPIN2A, CXCL6, ALOXE3, PERM1, KCNB1, CYP27B1, TBX5, HOMER1, NEXN, CTHRC1, H2AC14, XAGE2, FBXO40, RP1, KRT24, ADRA1A, COMP, BAALC, SLC23A1, MMP3, CLDN1, HCAR3, DHRS11, SLC7A14, DNAH12, SLC22A3, GBP7, CLVS2, TMEM74B, SLC17A1, RAB36, PLA2G3, NEFM, ITPRID1, EDN3, SCGB3A2, RAET1L, AUNIP, EVA1A, SLC4A4, SERPINA4, TAFA4, SPINT4, PLAC1, ATRNL1, VSIG1, CPNE5, RXRG, PYY, ABCB11, HSF4, PBOV1, KLF4, MS4A10, SECTM1, MT1X, NUPR2, SLCO1B3, FUT1, S100B, BEAN1, ARSH, SPRR2A, KRTAP3-2, PLEKHG4, PNMA5, MAGEA6, GLYATL3, TREM1, TRPM1, SMIM36, ATP6V1B1, CLU, RASGEF1C, SPRR2F, PCDH10, C1orf105, NEFL, DHRS2, KRTAP3-3, EGR4, SAPCD2, LRRC19, RBM20, DISP2, CHAD, ABCG2, DLX5, MFAP4, BCHE, PDZD4, SCGN, FJX1, APCDD1, RAD51AP2, CNTN4, SLC9A2, MROH9, NAA11, CCL28, WFDC8, ASB4, NEBL, RGS16, ASB2, CD22, COL6A5, C19orf81, PHLDA1, UBE2C, UNC5C, SMC1B, CLCNKB, SPZ1, FLVCR2, FOXD1, ALKAL1, KIAA1549, STRIT1, DNASE1L2, KRT38, H2AC7, LYZL4, ZNF575, AKR1C4, PF4, PTH1R, DCT, HTR4, SLCO1B3-SLCO1B7, SH3TC2, SFTA2, C7, UGT1A9, H2BC17, CA7, ASB9, H4C1, ENTREP1, SFTPC, BMP6, KHDRBS2, ACTBL2, SFTPB, HAPLN1, RECQL4, GTF2IRD1, ASB11, PADI3, OTX2, ABCA6, GBX2, ARID3A, FOSL1, MFAP5, EPHA7, PLP1, TIMP1, LMX1A, TMOD1, ACP7, RNF224, SLC6A20, CADPS, CIMIP1, CXCL12, TRPC5, MYO18B, APLN, NEUROD4, CDH16, SPOCK3, CLEC5A, CHST4, ZDHHC22, CELF4, NRAP, TTC29, GJA3, CNN1, B4GALNT2, SLC7A5, PLCL2, HTR1D, CA2, PTN, TMPRSS11D, DDX53, FAM181B, LPO, BRINP3, NMU, IGF2, FBXL22, MAGEA11, SHH, FGF8, ADH1B, CAND2, DES, MTHFD1L, H3C12, CLEC3B, IGFBP6, SLC22A12, FOXD3, MACC1, SSTR5, STRA6, FAM25A, RHEX, CYP2D6, FOXR2, BEST3, PSD, CCDC68, SLC16A12, FAM151A, PLN, PNPLA3, TAS2R38, SFRP5, F5, KRT4, AICDA, LIFR, CD177, BCAS1, SPACA3, SCN9A, TNS4, SPRR1B, BOP1, MYOT, VGLL1, P2RY14, EVX1, CT45A10, WDR72, ATP11A, MAT1A, SLCO4C1, MRGPRE, MAGEC2, KCNK9, RNF150, ANLN, DSG4, CLDN6, GALP, CR2, TM6SF2, KCNH4, MUC19, RASL10B, OR1J4, SIX2, SIGLEC15, PSAT1, SNAP25, KRT32, KRT14, ERVV-2, CTNNA3, CRIPTO, GDPD2, ARMC3, TMEFF2, SLC4A10, ATP13A4, IGF2BP1, LRRN4, FEZF2, GRP, ADGRB3, PCSK5, FOXI3, MYOM1, GCSAML, MGAT4C, KRT5, PAX2, LYPD3, XKR7, ABCC8, SLCO2A1, KRT6B, KRTAP5-4, IGSF11, LGR6, SAA1, WDR97, RIMS4, LCN12, FAP, FAM107A, PRELP, LYVE1, DRD2, PSAPL1, MAGEB17, TSPEAR, NOTUM, PPP1R1A, BTNL8, USP2, PYGM, SORCS1, TACR2, SMPX, CRHBP, BPIFA1, IL36B, PTPRZ1, CYP4Z1, MALL, ERICH2, GJB6, MUC16, CNTFR, MYLK, DCAF4L2, TLX1, WIF1, GRK1, SLC2A2, PDE9A, CWH43, ADGRL3, RGS9, NAP1L2, LDHD, PDE2A, CNR2, GABRD, AMELX, MUC7, CA1, NAP1L3, MEX3A, WSCD1, WNT7B, TRIM9, BMP7, IRX6, CCR2, IFNK, LPAR1, ADAMTS12, PGLYRP4, KISS1R, ASPHD1, MUSK, SLC28A2, NR3C2, PHOX2B, MAMDC2, KRT23, FABP2, COL7A1, ST8SIA3, ADHFE1, PTGS1, CSAG2, IQGAP3, CDH10, SMTNL2, LUZP2, SEMA6D, SCNN1G, CT45A1, C1orf115, LONRF2, XPNPEP2, FGB, SLCO1B1, GRIK5, LRRC36, AKAP4, ANKRD18B, CYS1, APOC3, LZTS3, BIRC7, ACTL8, SCN3A, BGN, ATG9B, ALPI, CD300LG, MCIDAS, IQCM, SMPDL3A, OXTR, ADAMTSL1, MCEMP1, RASD2, RIPPLY3, KIF5C, GSX1, STK31, CDH7, TEX11, MLXIPL, ZNF385B, GNG8, CIMIP2C, KLC3, BHMT2, C1QTNF8, PPP1R14A, ATP1A2, A2ML1, SLCO1A2, NTS, MT1E, XRCC2, SERPINB3, OR5M11, TMEM72, DKK1, AQP6, NHLH2, SYT10, GFRA1, KRT6A, STAP1, PRKCB, CPNE7, HSD11B2, UGT1A10, SLC6A19, SYT9, CNTNAP3, SEMG2, TRIP13, MMP27, EGFL6, GATA4, RASSF10, KRTAP13-2, ALDOB, DNER, DPEP3, PRR9, SPP1, GRIN2D, UGT1A1, EVX2, SALL3, PPBP, PAX9, PAPPA2, TAS2R30, SGK1, SERPINA10, ADAMTSL3, DSG1, MAS1L, SNAP91, NLGN1, PPP2R2B, CLDN11, DOK7, FCRL2, SLC10A2, HAND1, SEMA3D, SLC13A2, CST4, FGF19, SLC25A34, KRT37, MMP20, NAALADL1, H1-3, GAP43, TMEM253, MC3R, SYNGR1, CELA2A, AQP2, IL40, SCARA5, GCNT3, FGL2, CXCL1, HMGCS2, SLC51B, CSRP1, SEMA3E, FXYD5, TSPYL6, LRRN2, HTR2C, DSC3, ABCC2, KRT34, CES3, ADCY5, HMGCLL1, MUC15, SPRR2E, SLC2A12, TAS2R43, GPR52, ITIH6, POU3F4, TLX3, MUCL1, CNGA3, PRDM13, NPY2R, CLEC2A, TRIM71, ENPP6, SSX1, PRSS2, PADI1, VXN, OR2T10, C8orf74, CIMAP2, GRIN2A, CCN4, THRB, RAD54B, CRYAB, FAM9A, ARL4D, SHISAL1, SOHLH1, ROBO2, FAM135B, RGR, TSPAN1, ADCYAP1R1, RNF113B, TREH, ZPBP, GCNT2, GALNT16, HCRT, CPNE8, IZUMO1, NTMT2, GPER1, CADM2, MEGF11, CAPN14, CXCL3, ATP6V1G2, KLK15, SHISAL2B, RGS21, CSF3, TTLL6, APOB, SPRR2D, MSX1, EPHA5, PAEP, SPAG17, SLC5A11, LCN15, SAXO5, AHCYL2, OSR1, MSMB, SLC6A14, ANK2, KRT35, PAX7, PBX4, SOX21, SLAMF9, CILP, NANOS3, HOXB8, DLK1, MAGEB6, LRCH2, HSD17B2, CHI3L1, HOXC11, TACSTD2, CYP4X1, CCL21, MAP7D2, ELAVL3, TBX20, AKAP6, INSL5, GOLGA7B, TNFRSF17, PNLIP, EREG, HBE1, H2AC17, CNPY1, IRF4, PBLD, DPT, KIAA1549L, SHROOM4, VIP, B3GALT1, CARTPT, DPF3, PRB1, CORIN, TCEAL5, NWD2, POU4F1, CASQ2, SLC17A9, CT83, NPIPA3, HES7, NCR2, CLCA1, SLC2A4, DMRTA2, H2BC3, STC2, WDR17, FER1L6, H1-4, SRPX2, MMP11, PAPSS2, KRT20, IRAG2, PRDM12, TEX19, FXYD4, LGALS2, MAGEA1, NEUROG2, ANKRD13B, SLC38A5, HSPB7, KRT31, TCEAL2, KRT17, H4C5, MYOCD, CREG2, SLIT3, TMEM82, UCHL1, SCRG1, TAS2R13, SLC26A9, RFX8, WT1, TAGLN3, CCL14, KLK12, ANXA10, TMT1A, H2AC21, UCN, NFE2L3, CORO2B, PTK7, PLET1, PKMYT1, CA9, MASP1, IFITM5, SERPIND1, CP, HPGD, UGT2B17, C2CD4A, RP1L1, NPTX1, MEP1B, PTF1A, NECAB1, SULT2B1, ACTG2, CCDC83, ACKR2, CCL19, PLCXD3, FMN2, PPP1R3C, RIC3, CHRM4, CCDC198, RNF152, DDN, STPG4, SMYD1, ANKRD1, RYR3, CHODL, FAM227A, ADIPOQ, SCNN1B, BLK, VEGFD, CPM, GSG1L, ANOS1, PRSS51, GLDN, UNC93A, HBA2, TMEM171, PIK3C2G, SLC7A9, ATCAY, SLC17A4, KLRG2, SP8, KCNT1, UPK1A, MYADML2, SEMA3G, CHST9, KLK11, CILP2, CHST5, CA10, TBR1, DMRTA1, SLITRK3, IRX2, CHAT, LGI1, TMEM220, PADI2, RNF112, KIAA0408, FOXG1, ADRB3, FGA, MAPT, AJUBA, H3C1, SLC28A3, KCTD16, AARD, PDZK1, LY9, BMAL2, TCEAL7, KCNV2, NBEA, HTR3E, NXPH1, MYPN, ZNF695, ADAMDEC1, FOLR1, RGS13, E2F1, MYH2, SI, NACAD, EN1, GRPR, MPPED1, H4C13, BMP3, UGT1A8, DLX3, SLC52A1, TSPAN7, SULT1A1, SLC38A8, ANGPTL7, SSTR2, RPH3A, RNF183, LGALS7B, SKA3, DPP6, SLC5A7, KCNK2, PTGDR2, CDHR5, BTN1A1, KRT7, SLC60A1, SACK1A, CCNO, EDAR, FNDC11, TMEM196, PYDC1, ANKUB1, MSRB3, CYP2W1, LYNX1, H2BC14, UNC5D, GDF15, KRT40, ANGPTL5, MYT1L, DHRS9, DSCAML1, MYEOV, REG4, TRARG1, FGF23, ATP1B2, CCBE1, GPR142, LY6G6C, RNFT2, ZNF536, HOGA1, PRH2, SLC27A6, ADAM20, GREB1L, RNF182, SERPINE1, TTLL9, ACBD7, CLCA4, KLK10, IL6R, INSL4, PEG3, CSF2, KCNH8, HOXD1, NKX2-5, KIF26B, HPGDS, LCE3D, TRIM40, LIPF, WNT2, KIAA2012, SCN4B, CA4, B3GALT5, UPK2, GPM6B, GPR15, SRCIN1, CXCL5, CCNP, LHFPL7, PMP2, GATA5, RPL22L1, GNG13, LGR5, MT2A, LCN1, CSAG1, BEX1, TMEM74, P2RX1, MATN3, MUC21, AIRE, LY6G6F, MORN5, DBNDD1, LHX5, ULBP3, PCDH11Y, SPIB, TMPRSS11A, IBSP, RNF43, POU5F1B, SP5, GABRA4, PLEKHN1, TAS2R3, CA12, DNAI4, RHCG, SHISA3, SLC22A31, LCE1E, CALHM3, BLACAT1, PCDH11X, POU6F2, MMP13, PLA2G5, TGFBI, CA5A, C2CD4B, ABCA9, SLC14A2, TCHH, BOLL, GJC3, DIRAS2, GLP2R, ST6GALNAC6, FCER1A, PKNOX2, BPIFB1, PTCHD1, CSTL1, CER1, H2BC6, ORM2, ELF5, KCNG3, TMEM255A, CMTM5, ASPA, GCM1, IGFL1, ANGPTL1, WNT7A, GRIK3, HTR3A, WSCD2, TP73, AMH, ARHGAP20, H2BC10, VGF, NRG3, SERPINB4, SLC17A7, IGFL4, C10orf105, PLAU, LMO3, H2AC4, DAND5, G6PC1, DUSP9, ENPP7, GABRB1, SPMIP1, SRPX, DLX4, OR1J1, MROH2B, DRD5, HAND2, PPY, MS4A8, LHX1, LRRC8E, VWA2, MOGAT2, PLAC9, ERVMER34-1, CHRNA6, CEP72, GALNT15, ETV4, NRSN1, VAX1, ENTPD3, MZB1, ECRG4, ATP2B3, C6orf15, BFSP1, C1QTNF9, SIGLEC8, CYSRT1, JCHAIN, ZG16, ULBP1, KY, SCUBE2, PDX1, TNNT3, ENAM, SLC26A2, GABRE, PSORS1C2, EPGN, TEAD4, CD36, ARHGEF25, C11orf86, NXF3, AZGP1, SCRT2, GHR, H2AC12, TBX15, TACR1, SALL2, NPTX2, H3C13, OMD, FXYD6, PHOX2A, EPHA6, VWC2, BMX, UGT2B4, NPFFR1, TCF21, SLC6A3, STUM, SIX1, CCDC152, CD163L1, GREM2, KCNN3, NEXMIF, DUSP15, CCDC78, FANCB, TH, SERPINA9, CNR1, NXPE1, BEND5, KRT74, PDK4, PRODH2, CEACAM20, ATP6V0D2, NOVA1, FGF3, CNTN2, AOC3, KRTAP5-1, SP9, DKK4, PRSS33, FDCSP, SULT1B1, PRR7, C9orf50, CREB3L3, MS4A2, CACNG8, CBARP, CFL2, KRT1, TMPRSS5, SULT2A1, ASCL2, MUC6, CPN1, FGF20, HS3ST6, SLC51A, TBX4, HHLA2, GDPD5, CYP4B1, XDH, CALCA, DNAH5, SLCO4A1, LRP8, KREMEN2, DCSTAMP, ULBP2, PIWIL1, ATAD3C, PDE6A, RAMACL, RIIAD1, KLK8, MSX2, GNGT1, GABRG2, CBY2, NXPE4, MGAM, TMEM40, GPR3, TGM6, NEB, GAS2, H4C3, CLEC4G, MAGEB2, BEND4, ATP2B4, CBLIF, CKMT2, HTR3C, OLFM3, JAM2, SOX1, MOBP, MMP8, GPR12, F13A1, GPAT3, TMCO2, NXPH4, LMOD1, ADAMTS6, SYT4, MYC, SYNC, CGREF1, SLC22A11, ARPP21, GNG4, VTCN1, OR10A2, C5orf46, TMEM37, IL11, NNAT, CITED1, AQP7, MT1G, KCTD8, TNNI3, WFDC10B, EMILIN3, PRSS1, PRSS41, MIOX, R3HDML, PHF24, REG3A, OTOP3, PGLYRP3, NSG2, GSTM5, DLL3, C14orf180, ZNF280A, SUGCT, CALY, C14orf132, UGT2B15, COL1A1, CYBRD1, HBQ1, SLC38A3, DNAJB5, CEL, SOX14, SLC35D3, EYA2, CARD14, HPSE2, MYBPC3, SERTM1, SCD, HBZ, TKTL1, ADTRP, TMEM132A, TMIGD3, ABCA8, THBS2, FCER2, NLGN4X, SETBP1, MAGEA3, NPC1L1, SFRP4, GRIA4, HSD3B2, KRT6C, H4C6, GLYATL2, TPM2, MLN, SAGE1, DMP1, CDH3, DNAH2, TRPM6, GDPD3, CLDN10, H4C4, HEPACAM, GPM6A, KLK6, B3GNT6, USP26, ENHO, FAM180B, CASQ1, TCF7, ESM1, SCN2B, KRT78, MMP28, PKP1, CNTN1, ERVV-1, LDLRAD3, COL11A1, BEST4, CUBN, FABP1, TLR10, MYBL2, PPM1H, STAB2, PLIN4, MT4, ZMAT4, PCP4L1, GTF3A, CACNG1, PALM3, TPSG1, ADAMTS2, NKD2, ARHGAP44, OR1N2, IGFL2, GUCA2B, CCDC148, KCNA10, SLC39A10, TMEM130, MAB21L1, CALML5, PPP1R17, TMEM100, POPDC2, VENTX, LRAT, SLC4A11, CST2, UHRF1, NIBAN1, TENT5C, STRIP2, ALDH3B2, CHGA, UGT1A4, PCSK2, SLC11A1, PHLPP2, LIMS2, TNFRSF13B, EPHA8, RHPN1, FOXQ1, HILPDA, OR51B5, CLDN23, PRELID3A, SCN11A, ELANE, RDH5, VAT1L, CADM3, STON1-GTF2A1L, TAT, SPINK2, FEZF1, HIF3A, CCDC187, MAGEA10, UNC5CL, TAGLN, SAA4, LCN6, ZNF229, RGMA, TCL1A, FCRL4, TRIM72, NTF4, ITLN1, TGIF2, PENK, PNCK, ANGPTL3, ACAN, LIN28B, FEV, PGGHG, GPIHBP1, ABI3BP, ACSM5, ASCL5, KRT83, SPATA21, CDHR2, GCNT4, DLX6, SERPINA7, ANKRD36C, FBXO41, INHA, ROPN1, KRT84, RSPO4, PDZRN4, SHISA2, BTNL3, DAPL1, ASB5, EML1, SH2D7, ZNF479, AGTR2, GRM4, FZD10, DAO, IQANK1, MYBPHL, NEGR1, PKIB, RERGL, APOA2, ONECUT2, APELA, CALML3, PLAAT5, ZBTB16, TRIB3, TINCR, PRB2, SELENOP, SDCBP2, LILRA4, SEC14L5, PLPP4, IRX3, GABRA3, CEMIP, CDKN2B, NOS1, AVPR1B, HOXC13, MSLN, SPHKAP, RHBG, PRIMA1, SBSN, HSPB8, SEMG1, CACNG4, ENTPD5, IZUMO2, SERPINB2, PLAC8, FIBCD1, NKD1, NKX2-1, IL36RN, ACSL6, HPN, DCLK1, NACA2, ZC3HAV1L, MAGEC1, IL1A, SNTG2, UNCX, TUBAL3, KLK5, TNFSF9, DCAF12L2, TMEM213, ARL14, GRM8, TUBB4A, EYA1, H2BC26, TRANK1, WNT11, CDC25B, SAA2, VSIG2, CAMKV, ITM2A, TMPRSS13, H2BC7, FAM163B, CHRND, MAGEA4, CXCL2, CLPSL2, NAT8, ANKS1B, CLDN9, LILRB5, CHRNG, NKX6-3, ACTL6B, CHRDL1, S100A7, FGFRL1, ASPG, ACKR1, PRKCG, SST, NT5DC4, DCDC1, SEZ6L, INHBB, CLEC10A, PRB4, MS4A1, CCDC69, HSPB6, CLDN16, DMRT3, EPHX4, PRSS22, FXYD1, SGCG, TPH1, MSH5, SYNM, ZNF716, SALL4, XKRX, HRK, SPRR1A, EN2, VPREB3, PCOLCE2, KRT13, CASR, HAGHL, KCNK3, REP15, TMIGD1, HABP2, AADAC, SMCO2, CYP19A1, TM4SF19, HOXC12, SORCS3, AKAP19, ABCA12, SPRR3, EPB41L3, PGM5, ADAM33, ABCB5, SCG2, FLNC, FOXF2, SAA2-SAA4, PRAME, P2RY4, C8orf88, SP6, IL17A, TLR3, COL19A1, H4C2, AADACL2, REN, DNAH14, NAAA, FRRS1L, FRMPD2, TMEM179, RBFOX3, SYNPO2, IGSF10, DDIAS, MAGEB5, SERPINB7, KCNMB1, TTC16, CPXM2, TMPRSS3, GDNF, CNTN3, GJB5, CTAG2, KCNJ13, REG3G, ZNF728, MDFI, TMEM236, LHX3, GALR1, SIGLEC11, MYH4, TLL1, TMEM151B, SIM2, LIN28A, BBOX1, ENPEP, CYP2C18, CRP, GZMB, FOXP2, NODAL, WNT8B, JPH2, IL17F, PCK1, DUSP26, DSPP, MAP6, DUSP4, ABCG8, NEK5, ITGBL1, HCN1, PRSS48, NMB, TFR2, ODAM, CXCL11, FOLR2, TNS1, ENTPD8, KCNE2, ORC6, CAVIN2, NRG2, SLC9A9, SLC15A1, MMP1, PPP1R12B, SLC30A10, POTEF, TFF2, UGT2A3, CYP26A1, PROX1, CCN5, TAS2R50, MAB21L2, FILIP1, NR1H4, SLC37A2, B4GALNT4, LRRC43, PLAAT2, SCN7A, GPR88, AMPD1, SGCA, KCNA3, SLC13A1, IGFL3, LYPD8, ELAVL4, CA6, EPPIN, ZBTB7C, GJB4, TNNT1, B3GNT7, SAPCD1, TYR, CD79A, NMUR2, ZIC5, CPA4, GAST, STMN2, MAGEA12, XIRP1, GSTA2, CBX2, GSTA1, RND2, KRT222, NECTIN4, SULT1A2, GCG, F2, BPIFB2, LGALS9C, CHRNA3, LRP2, PGR, CST1, GNG7, NPAS4, P2RX2, IFNE, CD79B, ZNF460, ANKRD33, CLDN2, CTSG, PDC, TRPC7, SH2D6, PPEF1, WFDC10A, ZNF676, MROH6, GABRP, GFRA2, C16orf89, SLC16A9, AKR1B10, SLITRK2, TMEM35A, TENT5B, LOC102723475, METTL24, KRT9, ASB18, ASGR1, MRLN, STYXL2, UROC1, CELA3B, CES2, TRIM29, GRHL3, MUC5AC, GRIN2B, GJB7, FLG2, RIPPLY1, SSTR3, SVOPL, CASP5, LDB3, GLYATL1, GOLGA6L2, CYP4F8, FGFBP2, ALX1, ADCY2, GNG3, TP53INP2, TRPV3, GRIA3, APOA1, WNT3A, CFAP157, CD300LD, STC1, GAD1, MAGEA9B, FAM131C, ADAMTS20, SPTBN5, NTN1, EPOP, NOX4, PAGE2, FLNA, C1QTNF7, SLURP1, NAT16, CCL26, HEPACAM2, IL1R2, GFRA3, DSCC1, H3C7, GNAO1, CYP3A4, SYNPR, SMOX, HMCN2, C9orf57, RPL10L, OBP2B, KIF5A, CTNND2, GPR143, CLDN18, TMEM59L, FOXL2NB, AFP, SIGLEC6, CLDN8, RBPMS2, ITM2C, NRXN1, FBXO2, TMPRSS15, TCP11, BEST2, CDKN2A, BHLHA9, LY6D, TNXB, TG, SNTB1, MEIOSIN, ANPEP, PSG9, KRT80, PPP2R2C, CATSPERQ, MADCAM1, LGALS14, LAMA1, ASTN1, APOBEC3A, KRT16, SPEG, MYOC, SYT8, SLC9A3, SCGB2A1, PLCD1, NKX2-8, SH2D5, EDIL3, MAOB, EDN2, TCF24, HS3ST4, ADGRG4, PNMT, POU5F2, ABCG5, AXIN2, CD209, SLC18A3, PRPH, SLC13A3, TRHDE, CFD, SMKR1, SYT12, ASXL3, EPYC, SFRP1, EPHX3, PDLIM3, CCDC190, NPSR1, LVRN, C20orf204, COL9A3, AHSG, PAH, RALYL, PALD1, MB, LY6G6F-LY6G6D, CNGB1, SEMA6A, LAIR2, RPTN, IL36G, CLEC3A, MPEG1, BTBD16, ERFE, DSG3, JPH4, CGB5, CIDEC, CLEC17A, INS, PNOC, CLEC9A, POPDC1, FRMPD4, LARGE2, RDH16, SIX3, CHL1, SLC17A8, OTX1, MAPK15, TNNT2, CBLN2, CEACAM1, CPA1, COX7B2, CXCR5, TAS2R46, SLC8A2, DACT3, NGB, GSDMA, PRKG2, KIF1A, PAGE1, PDE7B, CMA1, CRCT1, NCAM1, MET, KCNA1, SLC35F1, ACADS, ISM2, BMP5, EPHB3, VSNL1, LMTK3, IL17C, F7, DPEP1, GFY, FMO1, AGTR1, CALCB, MRGPRF, CPED1, ADH1C, PMEPA1, TBPL2, SCUBE1, BANF2, CLIC5, HEPHL1, ATP6V0A4, MEP1A, NR5A1, EFHC2, AQP5, ZNF750, RSPO1, SHBG, HCAR1, SBK2, SCIN, CPO, PIANP, MYL9, KRT3, PTP4A3, SLC30A8, PROKR1, FOXL2, COXFA4L2, SLC13A5, CCN6, CDC20B, SLC6A6, SPARCL1, TMEM270, SEC14L4, MAGEE2, CCL13, COL4A6, S100A11, PIRT, H2AC16, GPR87, GFI1B, VIT, LCN2, NR5A2, RERG, PCSK9, NKPD1, LEMD1, MYOM3, CLEC4M, LGALS7, BRSK2, PLA2G2F, LCN10, PAX3, RELL2, CAP2, NPW, FADS6, PTPRH, KCNA5, TMPRSS11E, NPY, ZAN, MT1H, TCN1, FCRLA, DACH1, PLD5, P2RY12, COL10A1, ISX, CFAP45, JAG2, SYNDIG1L, MMP7, GLS2, SLC28A1, AKR1C8, S100A2, FUT9, SIX4, IGFBP1, SERPINB5, UCN2, CGB7, LEF1, PMAIP1, FGF21, SPTBN2, CUX2, H2BC13, HTR7, LRRC9, OGN, AREG, SERPINB13, KRTAP1-1, ATP6V1C2, MYH11, ADAM12, LRRC3B, TNFRSF12A, SPRR2G, GPT, OTOP2, KCNS2, SLC7A11, TFAP2A, UGP2, CD200R1L, PLA2G2C, SMIM28, IL23A, RNF225, INHBA, H3C11, IGF2BP3, NKX2-3, KRTAP4-6, ZNF835, S100G, ZIC2, RGS20, TRIM54, VSTM2A, NUGGC, ZNF556, BAAT, CDH19, ORM1, DNASE1L3, PRR36, DHRS7C, CCL23, ADH1A, DMRT1, SRMS, ONECUT3, CELSR1, OBP2A, FHL1, CST6, ANO5, ENC1, P2RY1, GPRC6A, AGT, S100P, AMBN, CFAP47, CGA, ANXA8, INA, CFAP251, MS4A15, MS4A12, GPR119, CD160, CEACAM7, MAPK4, MMRN1, SULT1C2, TESC, KRTAP3-1, CRACD, CALB1, RUNDC3B, CHP2, FCRL1, CCDC150, CELSR3, PRSS56, DMBX1, FCGBP, RELN, OLR1, NTNG1, PLK5, PRLHR, NKX6-1, SLC5A12, PABPC1L, LY6G6D, AFF3, GSDMC, CFAP92, MT1M, HS6ST2, POU3F2, MMP10, SCG3, UNC5A, PGC, SHOC1, GUCA2A, GRHL1, HYDIN, CALB2, XKR4, IVL, CXCL17, SPDYC, HLF, CSAG3, GPR22, KLHL35, MAL, HRCT1, ERP27, CRNN, KIR2DL4, CEND1, KLK7, AGXT2, AQP8, PCSK1, IRX5, H1-5, PKHD1L1, CXCL8, H2AC20, CHRM2, REEP2, FGFR2, KISS1, RSPO2, STOX2, CCR8, C20orf144, SPATA12, HGFAC, SLC26A3, STMN4, ARHGAP40, TMCC3, GPX3, WNT3, GPR50, SPOCD1, H2BC18, MT1F, CST5, NLRP7, MUCL3, KCNMA1, CLDN14, CPEB1, KRT75
